Gene lists read by software from the paper's tables and supplementary files (Rummagene). Names were converted to human gene symbols, whatever the organism studied; row order is not kept.

Genes (6): AKT1 NOD2 GAPDH IL6 JAK2 HK1
Column: 12903_2025_5913_MOESM1_ESM.docx-0-Gene

Paper: PMC11987269
